Paper: PMC5705157
Source: Rummagene, which extracts columns of genes from supplementary tables. Genes are given as human symbols even where the study used another organism, and not in the table's order.

Column: pone.0188342.s003.docx-0-NKR_CD3-CD56_cells
Caption: Mean fluorescence intensity of NKRs.(DOCX)  Click here for additional data file
Genes (7): KLRD1, CD244, KLRK1, KLRC1, KLRB1, CD226, NCR3
